Paper: PMC11328887
Source: Rummagene, which extracts columns of genes from supplementary tables. Genes are given as human symbols even where the study used another organism, and not in the table's order.

Column: iovs-65-10-24.nxml-Table_3-Unnamed_0
Genes (6): A1BG, FGA, SKP1, TALDO1, CST3, ASPH

Column: iovs-65-10-24.nxml-Table_4-Unnamed_0
Genes (6): EPDR1, YIPF3, ITM2B, SYNCRIP, RAB1A, ARHGDIA

Column: iovs-65-10-24.nxml-Table_5-Unnamed_0
Genes (48): SDC1, ATIC, PKM, PGLYRP2, SEZ6L, APOA4, PGAM1, SCUBE1, CPQ, MFAP2, NCAM2, EFEMP2, YWHAE, GSN, OLFM2, WIF1, F12, LAMC1, DAG1, PFN1, F5, EPB41, PTGDS, GPX3, FGG, CLSTN3, AEBP1, KNG1, COLEC12, PZP, SEMA3F, PRSS1, CAPG, FN1, ACTB, UBE2N, PAPLN, APLP1, HSPA13, RELN, F13B, VTN, GRXCR2, FSTL5, CLU, GM2A, BLVRB, LYPD2

Column: iovs-65-10-24_s001.xlsx-Total_Lesion-independent_Variable; iovs-65-10-24_s001.xlsx-MNV-independent_Variable; iovs-65-10-24_s001.xlsx-SRF-independent_Variable; iovs-65-10-24_s001.xlsx-IRF-independent_Variable; iovs-65-10-24_s001.xlsx-SHRM-independent_Variable; and 5 more
Genes (60): FGA, CLU, VTN, CLSTN3, CPQ, TALDO1, COLEC12, AEBP1, FSTL5, YWHAE, F13B, CAPG, NCAM2, RAB1A, ARHGDIA, EFEMP2, LAMC1, PGAM1, OLFM2, YIPF3, WIF1, KNG1, UBE2N, ITM2B, HSPA13, PAPLN, PZP, ASPH, RELN, EPB41, A1BG, PGLYRP2, GRXCR2, APOA4, BLVRB, F5, EPDR1, LYPD2, MFAP2, SCUBE1, SEZ6L, ACTB, DAG1, SKP1, F12, APLP1, FN1, GM2A, SYNCRIP, ATIC, SEMA3F, PRSS1, PFN1, PKM, SDC1, FGG, GPX3, GSN, CST3, PTGDS
